Source: Rummagene, which extracts columns of genes from supplementary tables. Genes are given as human symbols even where the study used another organism, and not in the table's order.

Genes (20): CD33, CD28, PTPRC, CD4, CD14, HAVCR2, FCGR1A, CCR6, LAG3, CCR7, IL7R, FAS, CD27, CEACAM8, IL3RA, SELL, NCAM1, CXCR3, CD19, CD80
Column: DataSheet_1.pdf-2-Antigen
Caption: parameters were determined for the CTRL cohort to exclude inflammatory and metabolic disorders ( **Supplementary Table 1**)  Click here for additional data file

Paper: PMC10230950
